Paper: PMC7131892 (part 53 of 222)
Gene lists read by software from the paper's tables and supplementary files (Rummagene). Names were converted to human gene symbols, whatever the organism studied; row order is not kept.

Column: NIHMS1554664-supplement-Sup_DataSet_5.xlsx-GO_ALS-Unnamed_195
Caption: top of the list by performing an incremental enrichment analysis (Methods, see Supplementary Data 4–**5**)  Supplementary Data 5 Gene ontologies of brain disorder risk genes based on cMAGMA
Genes (15): AKT1, CHEK1, DAB1, DUS2, DYM, H4C16, MACF1, NDUFC2-KCTD14, POU4F1, PTPN9, RAB8A, SPRED1, TICAM2, TNFRSF4, UCHL1

Column: NIHMS1554664-supplement-Sup_DataSet_5.xlsx-GO_ALS-Unnamed_196
Caption: top of the list by performing an incremental enrichment analysis (Methods, see Supplementary Data 4–**5**)  Supplementary Data 5 Gene ontologies of brain disorder risk genes based on cMAGMA
Genes (15): CD300A, CHP1, CSPG4, DDOST, DSN1, FRS2, GEMIN7, JMY, LINGO1, MVB12A, MYH4, PAICS, RPL13, SYCP1, TNIK

Column: NIHMS1554664-supplement-Sup_DataSet_5.xlsx-GO_ALS-Unnamed_197
Caption: top of the list by performing an incremental enrichment analysis (Methods, see Supplementary Data 4–**5**)  Supplementary Data 5 Gene ontologies of brain disorder risk genes based on cMAGMA
Genes (14): BDKRB2, CACNB3, CNP, ENAH, GPR37L1, KDR, LRRK2, NCAPD3, OTULIN, PHB1, RERE, SIGLEC14, SOD1, TOP1

Column: NIHMS1554664-supplement-Sup_DataSet_5.xlsx-GO_ALS-Unnamed_198
Caption: top of the list by performing an incremental enrichment analysis (Methods, see Supplementary Data 4–**5**)  Supplementary Data 5 Gene ontologies of brain disorder risk genes based on cMAGMA
Genes (15): BCL2, CDC42EP1, CENPU, CENPW, CLCF1, DOP1B, HEXIM2, IL1RAP, MGAM, NDUFA7, NOD2, SRP68, WNT3A, WNT7A, ZNF593

Column: NIHMS1554664-supplement-Sup_DataSet_5.xlsx-GO_ALS-Unnamed_199
Caption: top of the list by performing an incremental enrichment analysis (Methods, see Supplementary Data 4–**5**)  Supplementary Data 5 Gene ontologies of brain disorder risk genes based on cMAGMA
Genes (14): AKT1, ANP32E, BNIP3, CLEC5A, GPATCH11, H3C14, LDLRAD4, MYO18A, MYO1B, PPARGC1B, PSCA, PTEN, RAB26, ZFYVE27

Column: NIHMS1554664-supplement-Sup_DataSet_5.xlsx-GO_ALS-Unnamed_200
Caption: top of the list by performing an incremental enrichment analysis (Methods, see Supplementary Data 4–**5**)  Supplementary Data 5 Gene ontologies of brain disorder risk genes based on cMAGMA
Genes (14): BOK, CASQ1, H2BC18, ID4, ITGB3, KIF5A, NECTIN2, NODAL, PKIG, RPSA, SERPINF2, SNRPG, SPC25, SRC

Column: NIHMS1554664-supplement-Sup_DataSet_5.xlsx-GO_ALS-Unnamed_201
Caption: top of the list by performing an incremental enrichment analysis (Methods, see Supplementary Data 4–**5**)  Supplementary Data 5 Gene ontologies of brain disorder risk genes based on cMAGMA
Genes (13): ATG4B, BRAF, CDK5R1, CLEC9A, DAB1, H3C15, LRP8, NPNT, POLR2D, RGS14, SNX9, SUV39H2, TOR1AIP1

Column: NIHMS1554664-supplement-Sup_DataSet_5.xlsx-GO_ALS-Unnamed_202
Caption: top of the list by performing an incremental enrichment analysis (Methods, see Supplementary Data 4–**5**)  Supplementary Data 5 Gene ontologies of brain disorder risk genes based on cMAGMA
Genes (13): ADCY6, AFDN, DCLRE1C, DPYSL5, EFNA1, FIP1L1, FZD1, GOLPH3L, LGALS9, NAP1L4, RAB31, SOX11, TFDP1

Column: NIHMS1554664-supplement-Sup_DataSet_5.xlsx-GO_ALS-Unnamed_203
Caption: top of the list by performing an incremental enrichment analysis (Methods, see Supplementary Data 4–**5**)  Supplementary Data 5 Gene ontologies of brain disorder risk genes based on cMAGMA
Genes (13): ACTN4, ATP8B2, GPS1, KCNJ10, KIT, MAP2K1, MTCL1, NR2F1, PIK3R1, RAD17, RTEL1, UBL5, WASF2

Column: NIHMS1554664-supplement-Sup_DataSet_5.xlsx-GO_ALS-Unnamed_204
Caption: top of the list by performing an incremental enrichment analysis (Methods, see Supplementary Data 4–**5**)  Supplementary Data 5 Gene ontologies of brain disorder risk genes based on cMAGMA
Genes (12): AUTS2, CDK5R1, CENPH, CLEC6A, COL5A1, LYST, NSG1, PINK1, PTPN11, RGS14, TCF7L2, YWHAG

Column: NIHMS1554664-supplement-Sup_DataSet_5.xlsx-GO_ALS-Unnamed_205
Caption: top of the list by performing an incremental enrichment analysis (Methods, see Supplementary Data 4–**5**)  Supplementary Data 5 Gene ontologies of brain disorder risk genes based on cMAGMA
Genes (11): F2, FABP4, GPR183, HIKESHI, ITGB2, LNPK, PAK4, SOX11, SYCP2L, TRIM16, VAMP5

Column: NIHMS1554664-supplement-Sup_DataSet_5.xlsx-GO_ALS-Unnamed_206
Caption: top of the list by performing an incremental enrichment analysis (Methods, see Supplementary Data 4–**5**)  Supplementary Data 5 Gene ontologies of brain disorder risk genes based on cMAGMA
Genes (12): CFAP298, CLEC5A, EIF4E, GSX2, HNRNPU, IRX3, LAMA5, MFF, P2RY1, PRMT2, SOCS6, TMEFF2

Column: NIHMS1554664-supplement-Sup_DataSet_5.xlsx-GO_ALS-Unnamed_207
Caption: top of the list by performing an incremental enrichment analysis (Methods, see Supplementary Data 4–**5**)  Supplementary Data 5 Gene ontologies of brain disorder risk genes based on cMAGMA
Genes (12): AHCTF1, ARHGEF16, CRTC2, DOC2B, FSHR, GPR157, ISL2, ITGAM, PKIA, TMF1, UPF2, ZHX2

Column: NIHMS1554664-supplement-Sup_DataSet_5.xlsx-GO_ALS-Unnamed_208
Caption: top of the list by performing an incremental enrichment analysis (Methods, see Supplementary Data 4–**5**)  Supplementary Data 5 Gene ontologies of brain disorder risk genes based on cMAGMA
Genes (11): ANK2, BAG3, CAVIN3, CFDP1, EPS8L1, GAK, SCRIB, SOCS5, SPON2, TONSL, YWHAG

Column: NIHMS1554664-supplement-Sup_DataSet_5.xlsx-GO_ALS-Unnamed_209
Caption: top of the list by performing an incremental enrichment analysis (Methods, see Supplementary Data 4–**5**)  Supplementary Data 5 Gene ontologies of brain disorder risk genes based on cMAGMA
Genes (11): ANO7, ARHGAP35, BUB3, HDAC3, LILRB2, LRRC14, PDGFD, PENK, PTPN14, RCC2, TCAF2

Column: NIHMS1554664-supplement-Sup_DataSet_5.xlsx-GO_ALS-Unnamed_210
Caption: top of the list by performing an incremental enrichment analysis (Methods, see Supplementary Data 4–**5**)  Supplementary Data 5 Gene ontologies of brain disorder risk genes based on cMAGMA
Genes (11): ARL6IP1, CALR, CHMP7, GEMIN6, GFAP, KALRN, LRP5, PTEN, PTGER4, SKA1, SOX2

Column: NIHMS1554664-supplement-Sup_DataSet_5.xlsx-GO_ALS-Unnamed_211
Caption: top of the list by performing an incremental enrichment analysis (Methods, see Supplementary Data 4–**5**)  Supplementary Data 5 Gene ontologies of brain disorder risk genes based on cMAGMA
Genes (11): DNAJB1, F2, FGG, HSPA4, NSMCE2, PLAG1, PLPP3, PRNP, SPTBN4, SURF4, UHMK1

Column: NIHMS1554664-supplement-Sup_DataSet_5.xlsx-GO_ALS-Unnamed_212
Caption: top of the list by performing an incremental enrichment analysis (Methods, see Supplementary Data 4–**5**)  Supplementary Data 5 Gene ontologies of brain disorder risk genes based on cMAGMA
Genes (11): CC2D1A, CHRNB2, FGA, HHEX, IDH2, NLRP3, QARS1, RPS9, SEC13, SEC16A, SOX2

Column: NIHMS1554664-supplement-Sup_DataSet_5.xlsx-GO_ALS-Unnamed_213
Caption: top of the list by performing an incremental enrichment analysis (Methods, see Supplementary Data 4–**5**)  Supplementary Data 5 Gene ontologies of brain disorder risk genes based on cMAGMA
Genes (11): ARFIP2, BCL2, DDR2, DRAXIN, DYNC1I1, FGB, IDH2, LRRC15, NDN, USP6NL, ZIC1

Column: NIHMS1554664-supplement-Sup_DataSet_5.xlsx-GO_ALS-Unnamed_214
Caption: top of the list by performing an incremental enrichment analysis (Methods, see Supplementary Data 4–**5**)  Supplementary Data 5 Gene ontologies of brain disorder risk genes based on cMAGMA
Genes (11): HIKESHI, NEUROD1, NOG, P2RY6, PARP14, PDPN, RAN, RANBP2, RGMA, RPS21, ZNF276

Column: NIHMS1554664-supplement-Sup_DataSet_5.xlsx-GO_ALS-Unnamed_215
Caption: top of the list by performing an incremental enrichment analysis (Methods, see Supplementary Data 4–**5**)  Supplementary Data 5 Gene ontologies of brain disorder risk genes based on cMAGMA
Genes (11): ANGPTL3, CAV3, CNTN2, ING1, INSM1, LAMTOR1, LRRC38, MIS18A, PTEN, RPS7, S100A9

Column: NIHMS1554664-supplement-Sup_DataSet_5.xlsx-GO_ALS-Unnamed_216
Caption: top of the list by performing an incremental enrichment analysis (Methods, see Supplementary Data 4–**5**)  Supplementary Data 5 Gene ontologies of brain disorder risk genes based on cMAGMA
Genes (11): ANGPT1, CCL11, NTNG1, OLIG1, PMF1, PODN, PRNP, RFLNB, RNF25, SLC14A2, VPS51

Column: NIHMS1554664-supplement-Sup_DataSet_5.xlsx-GO_ALS-Unnamed_217
Caption: top of the list by performing an incremental enrichment analysis (Methods, see Supplementary Data 4–**5**)  Supplementary Data 5 Gene ontologies of brain disorder risk genes based on cMAGMA
Genes (11): ANK3, CSF1, HEATR3, MAL, MPRIP, NLRP6, NOG, RASGRP1, RECQL4, STK36, VANGL2

Column: NIHMS1554664-supplement-Sup_DataSet_5.xlsx-GO_ALS-Unnamed_218
Caption: top of the list by performing an incremental enrichment analysis (Methods, see Supplementary Data 4–**5**)  Supplementary Data 5 Gene ontologies of brain disorder risk genes based on cMAGMA
Genes (11): CCL19, DENND5A, LMX1A, LRWD1, MISO1, NCMAP, NUP205, PRKCI, RPL38, TRPC4, VTI1A

Column: NIHMS1554664-supplement-Sup_DataSet_5.xlsx-GO_ALS-Unnamed_219
Caption: top of the list by performing an incremental enrichment analysis (Methods, see Supplementary Data 4–**5**)  Supplementary Data 5 Gene ontologies of brain disorder risk genes based on cMAGMA
Genes (11): AIM2, ANO4, CHRNA9, CNTN2, KASH5, POU3F2, RPL4, SH3BP5L, SMG1, SWAP70, TRIM46

Column: NIHMS1554664-supplement-Sup_DataSet_5.xlsx-GO_ALS-Unnamed_220
Caption: top of the list by performing an incremental enrichment analysis (Methods, see Supplementary Data 4–**5**)  Supplementary Data 5 Gene ontologies of brain disorder risk genes based on cMAGMA
Genes (11): ASAP1, BBS1, DDX19B, DRD1, HRAS, NFASC, NKX6-1, NUMB, PPM1E, SPC24, TACSTD2

Column: NIHMS1554664-supplement-Sup_DataSet_5.xlsx-GO_ALS-Unnamed_221
Caption: top of the list by performing an incremental enrichment analysis (Methods, see Supplementary Data 4–**5**)  Supplementary Data 5 Gene ontologies of brain disorder risk genes based on cMAGMA
Genes (11): CABP1, CTDSP2, DPY30, EFNA5, HEYL, LDHA, NLRP6, ROR1, RPL15, SPTA1, TRAPPC8

Column: NIHMS1554664-supplement-Sup_DataSet_5.xlsx-GO_ALS-Unnamed_222
Caption: top of the list by performing an incremental enrichment analysis (Methods, see Supplementary Data 4–**5**)  Supplementary Data 5 Gene ontologies of brain disorder risk genes based on cMAGMA
Genes (11): ANKLE1, ARGLU1, EIF4ENIF1, HRAS, MISO1, NKX6-1, PPP1CC, PRKCA, SFN, SHH, SMC6

Column: NIHMS1554664-supplement-Sup_DataSet_5.xlsx-GO_ALS-Unnamed_223
Caption: top of the list by performing an incremental enrichment analysis (Methods, see Supplementary Data 4–**5**)  Supplementary Data 5 Gene ontologies of brain disorder risk genes based on cMAGMA
Genes (11): ADAMTS8, CIB1, H3-3A, JUN, NF2, PI4K2A, SHH, SRP72, SYK, TBC1D10C, U2AF1

Column: NIHMS1554664-supplement-Sup_DataSet_5.xlsx-GO_ALS-Unnamed_224
Caption: top of the list by performing an incremental enrichment analysis (Methods, see Supplementary Data 4–**5**)  Supplementary Data 5 Gene ontologies of brain disorder risk genes based on cMAGMA
Genes (11): ANXA1, CHTOP, DEFB114, GBX1, INPP5J, JUN, MAPT, PDZK1, PRDX3, SGO2, ZFYVE27

Column: NIHMS1554664-supplement-Sup_DataSet_5.xlsx-GO_ALS-Unnamed_225
Caption: top of the list by performing an incremental enrichment analysis (Methods, see Supplementary Data 4–**5**)  Supplementary Data 5 Gene ontologies of brain disorder risk genes based on cMAGMA
Genes (11): CEMIP2, CLASP2, DNER, LMNA, MYADM, PBX1, PRKCB, PTPN11, RTP1, SLITRK5, VPS37A

Column: NIHMS1554664-supplement-Sup_DataSet_5.xlsx-GO_ALS-Unnamed_226
Caption: top of the list by performing an incremental enrichment analysis (Methods, see Supplementary Data 4–**5**)  Supplementary Data 5 Gene ontologies of brain disorder risk genes based on cMAGMA
Genes (11): CPSF4, DRGX, GREM1, NRG3, NRXN1, P2RX4, RELN, SFN, SOCS4, THOC7, WHAMM

Column: NIHMS1554664-supplement-Sup_DataSet_5.xlsx-GO_ALS-Unnamed_227
Caption: top of the list by performing an incremental enrichment analysis (Methods, see Supplementary Data 4–**5**)  Supplementary Data 5 Gene ontologies of brain disorder risk genes based on cMAGMA
Genes (11): CCNB2, LAMA2, MEAF6, NPM1, OXTR, RET, RTN4RL2, SMAD3, SYNE3, TES, U2AF1L4

Column: NIHMS1554664-supplement-Sup_DataSet_5.xlsx-GO_ALS-Unnamed_228
Caption: top of the list by performing an incremental enrichment analysis (Methods, see Supplementary Data 4–**5**)  Supplementary Data 5 Gene ontologies of brain disorder risk genes based on cMAGMA
Genes (11): ADIPOQ, CAV3, CDK5R1, DCC, FLNB, FRS2, HDAC2, NOD2, SRSF2, WDR82, XKR8

Column: NIHMS1554664-supplement-Sup_DataSet_5.xlsx-GO_ALS-Unnamed_229
Caption: top of the list by performing an incremental enrichment analysis (Methods, see Supplementary Data 4–**5**)  Supplementary Data 5 Gene ontologies of brain disorder risk genes based on cMAGMA
Genes (11): APBB1, F2R, LCP1, MAD2L1, NF1, NOG, NXF1, OSTN, RHEBL1, SYNJ1, TIMM22

Column: NIHMS1554664-supplement-Sup_DataSet_5.xlsx-GO_ALS-Unnamed_230
Caption: top of the list by performing an incremental enrichment analysis (Methods, see Supplementary Data 4–**5**)  Supplementary Data 5 Gene ontologies of brain disorder risk genes based on cMAGMA
Genes (11): CCL13, GPNMB, HES5, ILK, KIRREL1, LRRK2, MAGOH, MIEF2, NFKBID, SNF8, TERT

Column: NIHMS1554664-supplement-Sup_DataSet_5.xlsx-GO_ALS-Unnamed_231
Caption: top of the list by performing an incremental enrichment analysis (Methods, see Supplementary Data 4–**5**)  Supplementary Data 5 Gene ontologies of brain disorder risk genes based on cMAGMA
Genes (11): ANKLE1, BZW2, CSF1R, CTNNB1, HDAC2, LPAR1, LRRC19, NEUROD1, ORC5, RPLP2, WEE1

Column: NIHMS1554664-supplement-Sup_DataSet_5.xlsx-GO_ALS-Unnamed_232
Caption: top of the list by performing an incremental enrichment analysis (Methods, see Supplementary Data 4–**5**)  Supplementary Data 5 Gene ontologies of brain disorder risk genes based on cMAGMA
Genes (11): CX3CR1, DBNL, DLL1, DUSP8, GAS6, NDEL1, NUP35, RPS27, TRPV1, VPS11, WRN

Column: NIHMS1554664-supplement-Sup_DataSet_5.xlsx-GO_ALS-Unnamed_233
Caption: top of the list by performing an incremental enrichment analysis (Methods, see Supplementary Data 4–**5**)  Supplementary Data 5 Gene ontologies of brain disorder risk genes based on cMAGMA
Genes (11): CIB2, DIO3, IWS1, KCNE1, LGALS9, LMNA, MTOR, NYAP1, SOCS3, SUGT1, TIPE3

Column: NIHMS1554664-supplement-Sup_DataSet_5.xlsx-GO_ALS-Unnamed_234
Caption: top of the list by performing an incremental enrichment analysis (Methods, see Supplementary Data 4–**5**)  Supplementary Data 5 Gene ontologies of brain disorder risk genes based on cMAGMA
Genes (11): FLRT2, GJC2, GYPC, HES5, IQGAP3, ISLR2, SCRIB, SKA3, THOC7, VPS28, WNT10B

Column: NIHMS1554664-supplement-Sup_DataSet_5.xlsx-GO_ALS-Unnamed_235
Caption: top of the list by performing an incremental enrichment analysis (Methods, see Supplementary Data 4–**5**)  Supplementary Data 5 Gene ontologies of brain disorder risk genes based on cMAGMA
Genes (11): ABI1, ADGRG1, ANAPC16, CIB1, DNM3, GET1, GP1BA, KIF5C, PRKCD, PYDC1, SQSTM1

Column: NIHMS1554664-supplement-Sup_DataSet_5.xlsx-GO_ALS-Unnamed_236
Caption: top of the list by performing an incremental enrichment analysis (Methods, see Supplementary Data 4–**5**)  Supplementary Data 5 Gene ontologies of brain disorder risk genes based on cMAGMA
Genes (11): CENPN, DMKN, GFRA2, LPAR1, NIBAN2, OLIG2, RPS17, SLBP, SOCS1, UBB, ZFP36L1

Column: NIHMS1554664-supplement-Sup_DataSet_5.xlsx-GO_ALS-Unnamed_237
Caption: top of the list by performing an incremental enrichment analysis (Methods, see Supplementary Data 4–**5**)  Supplementary Data 5 Gene ontologies of brain disorder risk genes based on cMAGMA
Genes (11): ABCE1, C1QL4, CNTF, DAB2IP, FOS, GDNF, MCM7, PRKN, RPL35A, ZNF385A, ZNF536

Column: NIHMS1554664-supplement-Sup_DataSet_5.xlsx-GO_ALS-Unnamed_238
Caption: top of the list by performing an incremental enrichment analysis (Methods, see Supplementary Data 4–**5**)  Supplementary Data 5 Gene ontologies of brain disorder risk genes based on cMAGMA
Genes (11): CCN3, CYTL1, DLL1, ETV5, NDEL1, RANBP3L, SHOX2, SMYD3, SPRY4, SRPRA, STX5

Column: NIHMS1554664-supplement-Sup_DataSet_5.xlsx-GO_ALS-Unnamed_239
Caption: top of the list by performing an incremental enrichment analysis (Methods, see Supplementary Data 4–**5**)  Supplementary Data 5 Gene ontologies of brain disorder risk genes based on cMAGMA
Genes (11): ALK, CENPV, LRIG2, LYN, NR2F2, PLA2G2A, PTK2, S100A9, SLU7, TRARG1, UBAP2

Column: NIHMS1554664-supplement-Sup_DataSet_5.xlsx-GO_ALS-Unnamed_240
Caption: top of the list by performing an incremental enrichment analysis (Methods, see Supplementary Data 4–**5**)  Supplementary Data 5 Gene ontologies of brain disorder risk genes based on cMAGMA
Genes (10): ALKAL2, CIB1, CLASP2, DCTN5, INKA1, INPP5F, LINGO1, SHH, TLN1, TRIM8

Column: NIHMS1554664-supplement-Sup_DataSet_5.xlsx-GO_ALS-Unnamed_241
Caption: top of the list by performing an incremental enrichment analysis (Methods, see Supplementary Data 4–**5**)  Supplementary Data 5 Gene ontologies of brain disorder risk genes based on cMAGMA
Genes (10): CDK5, CTNND2, DISP3, HMGB1, NEUROD2, NTF3, RAB11B, SDCBP, SPTA1, TERF2IP

Column: NIHMS1554664-supplement-Sup_DataSet_5.xlsx-GO_ALS-Unnamed_242
Caption: top of the list by performing an incremental enrichment analysis (Methods, see Supplementary Data 4–**5**)  Supplementary Data 5 Gene ontologies of brain disorder risk genes based on cMAGMA
Genes (10): ADGRG1, HEXIM1, NDUFA13, PHAX, PLK1, PLSCR2, PTEN, PTPN1, TRIM29, UBB

Column: NIHMS1554664-supplement-Sup_DataSet_5.xlsx-GO_ALS-Unnamed_243
Caption: top of the list by performing an incremental enrichment analysis (Methods, see Supplementary Data 4–**5**)  Supplementary Data 5 Gene ontologies of brain disorder risk genes based on cMAGMA
Genes (10): B3GNT2, C1QL4, MBD6, OLIG2, PRKCD, PRNP, RDX, SLC30A10, SLC51B, SYK

Column: NIHMS1554664-supplement-Sup_DataSet_5.xlsx-GO_ALS-Unnamed_244
Caption: top of the list by performing an incremental enrichment analysis (Methods, see Supplementary Data 4–**5**)  Supplementary Data 5 Gene ontologies of brain disorder risk genes based on cMAGMA
Genes (10): ALKAL1, CHMP4C, LRRN2, MALT1, NOL6, RPS23, RTN4RL2, S1PR3, TERB2, THBS1

Column: NIHMS1554664-supplement-Sup_DataSet_5.xlsx-GO_ALS-Unnamed_245
Caption: top of the list by performing an incremental enrichment analysis (Methods, see Supplementary Data 4–**5**)  Supplementary Data 5 Gene ontologies of brain disorder risk genes based on cMAGMA
Genes (9): ADAM10, CDT1, CHP1, MYD88, NEMF, NPTX1, SRC, SUN3, WEE2

Column: NIHMS1554664-supplement-Sup_DataSet_5.xlsx-GO_ALS-Unnamed_246
Caption: top of the list by performing an incremental enrichment analysis (Methods, see Supplementary Data 4–**5**)  Supplementary Data 5 Gene ontologies of brain disorder risk genes based on cMAGMA
Genes (10): C5AR1, CNTF, DSCAM, FNBP1L, MIS12, RELA, RTP5, SPRY4, SUN1, TSC1

Column: NIHMS1554664-supplement-Sup_DataSet_5.xlsx-GO_ALS-Unnamed_247
Caption: top of the list by performing an incremental enrichment analysis (Methods, see Supplementary Data 4–**5**)  Supplementary Data 5 Gene ontologies of brain disorder risk genes based on cMAGMA
Genes (9): COMMD1, CPSF2, DDB1, GPER1, PDGFA, PIK3CD, RAB1A, RILPL1, SEMA4D

Column: NIHMS1554664-supplement-Sup_DataSet_5.xlsx-GO_ALS-Unnamed_248
Caption: top of the list by performing an incremental enrichment analysis (Methods, see Supplementary Data 4–**5**)  Supplementary Data 5 Gene ontologies of brain disorder risk genes based on cMAGMA
Genes (9): BCL2, CEP57, EMILIN1, MAJIN, PRKAR1B, RPL14, STYX, TRIB1, YWHAZ

Column: NIHMS1554664-supplement-Sup_DataSet_5.xlsx-GO_ALS-Unnamed_249
Caption: top of the list by performing an incremental enrichment analysis (Methods, see Supplementary Data 4–**5**)  Supplementary Data 5 Gene ontologies of brain disorder risk genes based on cMAGMA
Genes (9): ANXA7, H3-4, JUP, KNDC1, LRRK2, NOLC1, NTRK1, REEP3, TOMM7

Column: NIHMS1554664-supplement-Sup_DataSet_5.xlsx-GO_ALS-Unnamed_250
Caption: top of the list by performing an incremental enrichment analysis (Methods, see Supplementary Data 4–**5**)  Supplementary Data 5 Gene ontologies of brain disorder risk genes based on cMAGMA
Genes (9): ATIC, CHP2, INCA1, PACSIN3, PHB2, PTEN, RPS26, SEPTIN2, TLR6

Column: NIHMS1554664-supplement-Sup_DataSet_5.xlsx-GO_ALS-Unnamed_251
Caption: top of the list by performing an incremental enrichment analysis (Methods, see Supplementary Data 4–**5**)  Supplementary Data 5 Gene ontologies of brain disorder risk genes based on cMAGMA
Genes (9): ABRA, BAG5, FEN1, GAP43, IDH1, MIF, PTPN1, RPL37A, SMAD3

Column: NIHMS1554664-supplement-Sup_DataSet_5.xlsx-GO_ALS-Unnamed_252
Caption: top of the list by performing an incremental enrichment analysis (Methods, see Supplementary Data 4–**5**)  Supplementary Data 5 Gene ontologies of brain disorder risk genes based on cMAGMA
Genes (9): CMKLR1, LAMB2, LYN, MYO1C, NSMCE1, OLA1, PLEKHF1, SNRPD1, ZNF675

Column: NIHMS1554664-supplement-Sup_DataSet_5.xlsx-GO_ALS-Unnamed_253
Caption: top of the list by performing an incremental enrichment analysis (Methods, see Supplementary Data 4–**5**)  Supplementary Data 5 Gene ontologies of brain disorder risk genes based on cMAGMA
Genes (9): ADARB1, BRMS1, FBXO22, ITGAV, PRKCB, PTPRM, RPL12, SIN3A, SULT1A3

Column: NIHMS1554664-supplement-Sup_DataSet_5.xlsx-GO_ALS-Unnamed_254
Caption: top of the list by performing an incremental enrichment analysis (Methods, see Supplementary Data 4–**5**)  Supplementary Data 5 Gene ontologies of brain disorder risk genes based on cMAGMA
Genes (8): BUB1, CNP, ENPP1, MISO1, NDEL1, RPSA, TFDP1, USP8

Column: NIHMS1554664-supplement-Sup_DataSet_5.xlsx-GO_ALS-Unnamed_255
Caption: top of the list by performing an incremental enrichment analysis (Methods, see Supplementary Data 4–**5**)  Supplementary Data 5 Gene ontologies of brain disorder risk genes based on cMAGMA
Genes (8): CDC40, CENPX, COG1, INKA2, PITPNA, RPL23A, TMOD3, TRAF6

Column: NIHMS1554664-supplement-Sup_DataSet_5.xlsx-GO_ALS-Unnamed_256
Caption: top of the list by performing an incremental enrichment analysis (Methods, see Supplementary Data 4–**5**)  Supplementary Data 5 Gene ontologies of brain disorder risk genes based on cMAGMA
Genes (8): B4GAT1, CDK1, DDIT3, GET3, SEMA7A, SPRED2, STAT3, TMEM170A

Column: NIHMS1554664-supplement-Sup_DataSet_5.xlsx-GO_ALS-Unnamed_257
Caption: top of the list by performing an incremental enrichment analysis (Methods, see Supplementary Data 4–**5**)  Supplementary Data 5 Gene ontologies of brain disorder risk genes based on cMAGMA
Genes (8): AHCYL1, FBXW8, FGF2, FOSL1, NUDCD2, PLK1, STK39, TCAF1

Column: NIHMS1554664-supplement-Sup_DataSet_5.xlsx-GO_ALS-Unnamed_258
Caption: top of the list by performing an incremental enrichment analysis (Methods, see Supplementary Data 4–**5**)  Supplementary Data 5 Gene ontologies of brain disorder risk genes based on cMAGMA
Genes (8): ANAPC2, DYDC1, LRRTM3, NHLH2, PKIG, RTP2, SUN5, USO1

Column: NIHMS1554664-supplement-Sup_DataSet_5.xlsx-GO_ALS-Unnamed_259
Caption: top of the list by performing an incremental enrichment analysis (Methods, see Supplementary Data 4–**5**)  Supplementary Data 5 Gene ontologies of brain disorder risk genes based on cMAGMA
Genes (8): BDNF, CALM1, GOLGA2, INPP5F, ITGB7, JUN, PKHD1, UPF3A

Column: NIHMS1554664-supplement-Sup_DataSet_5.xlsx-GO_ALS-Unnamed_260
Caption: top of the list by performing an incremental enrichment analysis (Methods, see Supplementary Data 4–**5**)  Supplementary Data 5 Gene ontologies of brain disorder risk genes based on cMAGMA
Genes (8): CDK5R1, DIAPH3, ESCO2, IFT54, NEUROG2, RILP, RPL10A, XPO6

Column: NIHMS1554664-supplement-Sup_DataSet_5.xlsx-GO_ALS-Unnamed_261
Caption: top of the list by performing an incremental enrichment analysis (Methods, see Supplementary Data 4–**5**)  Supplementary Data 5 Gene ontologies of brain disorder risk genes based on cMAGMA
Genes (8): CTNNBIP1, DSCAML1, FBLN5, RACK1, RGS14, SYS1, TRAPPC12, VPS37C

Column: NIHMS1554664-supplement-Sup_DataSet_5.xlsx-GO_ALS-Unnamed_262
Caption: top of the list by performing an incremental enrichment analysis (Methods, see Supplementary Data 4–**5**)  Supplementary Data 5 Gene ontologies of brain disorder risk genes based on cMAGMA
Genes (8): HOOK3, IPO7, MFGE8, MTBP, NMD3, PARP10, RACK1, ULK1

Column: NIHMS1554664-supplement-Sup_DataSet_5.xlsx-GO_ALS-Unnamed_263
Caption: top of the list by performing an incremental enrichment analysis (Methods, see Supplementary Data 4–**5**)  Supplementary Data 5 Gene ontologies of brain disorder risk genes based on cMAGMA
Genes (8): C14orf39, CEBPB, COG7, COLQ, GRB2, SNUPN, UNC45A, WEE2

Column: NIHMS1554664-supplement-Sup_DataSet_5.xlsx-GO_ALS-Unnamed_264
Caption: top of the list by performing an incremental enrichment analysis (Methods, see Supplementary Data 4–**5**)  Supplementary Data 5 Gene ontologies of brain disorder risk genes based on cMAGMA
Genes (8): CDK1, CEBPA, FOXS1, IQGAP1, PPP1CA, REEP4, RPS29, SLITRK1

Column: NIHMS1554664-supplement-Sup_DataSet_5.xlsx-GO_ALS-Unnamed_265
Caption: top of the list by performing an incremental enrichment analysis (Methods, see Supplementary Data 4–**5**)  Supplementary Data 5 Gene ontologies of brain disorder risk genes based on cMAGMA
Genes (8): CAVIN2, CDH13, FIS1, FZD2, GP5, PRKDC, SIX2, TNKS

Column: NIHMS1554664-supplement-Sup_DataSet_5.xlsx-GO_ALS-Unnamed_266
Caption: top of the list by performing an incremental enrichment analysis (Methods, see Supplementary Data 4–**5**)  Supplementary Data 5 Gene ontologies of brain disorder risk genes based on cMAGMA
Genes (8): AKAP13, CDH4, HCLS1, LYN, NABP1, PEX26, RPS2, TRAPPC11

Column: NIHMS1554664-supplement-Sup_DataSet_5.xlsx-GO_ALS-Unnamed_267
Caption: top of the list by performing an incremental enrichment analysis (Methods, see Supplementary Data 4–**5**)  Supplementary Data 5 Gene ontologies of brain disorder risk genes based on cMAGMA
Genes (7): CSNK1D, LIG4, NPM1, PKIA, PTPN11, STX18, VAMP2

Column: NIHMS1554664-supplement-Sup_DataSet_5.xlsx-GO_ALS-Unnamed_268
Caption: top of the list by performing an incremental enrichment analysis (Methods, see Supplementary Data 4–**5**)  Supplementary Data 5 Gene ontologies of brain disorder risk genes based on cMAGMA
Genes (7): HDAC3, MAP2K1, NRXN1, RNF41, SH3GL1, UBA52, ZWILCH

Column: NIHMS1554664-supplement-Sup_DataSet_5.xlsx-GO_ALS-Unnamed_269
Caption: top of the list by performing an incremental enrichment analysis (Methods, see Supplementary Data 4–**5**)  Supplementary Data 5 Gene ontologies of brain disorder risk genes based on cMAGMA
Genes (7): ADGRB1, ADGRG3, DHX36, SCYL1, SH3TC2, SMN1, USP17L2

Column: NIHMS1554664-supplement-Sup_DataSet_5.xlsx-GO_ALS-Unnamed_270
Caption: top of the list by performing an incremental enrichment analysis (Methods, see Supplementary Data 4–**5**)  Supplementary Data 5 Gene ontologies of brain disorder risk genes based on cMAGMA
Genes (7): ATR, GAS6, IST1, MALT1, PSMB6, RPL41, TOR1AIP2

Column: NIHMS1554664-supplement-Sup_DataSet_5.xlsx-GO_ALS-Unnamed_271
Caption: top of the list by performing an incremental enrichment analysis (Methods, see Supplementary Data 4–**5**)  Supplementary Data 5 Gene ontologies of brain disorder risk genes based on cMAGMA
Genes (7): AGFG1, CDK1, DCTN2, EPHA2, RIPK4, RPS28, UNC5C

Column: NIHMS1554664-supplement-Sup_DataSet_5.xlsx-GO_ALS-Unnamed_272
Caption: top of the list by performing an incremental enrichment analysis (Methods, see Supplementary Data 4–**5**)  Supplementary Data 5 Gene ontologies of brain disorder risk genes based on cMAGMA
Genes (7): CKAP5, CSF1R, EFHD2, GET4, JUP, TMED10, TRIM52

Column: NIHMS1554664-supplement-Sup_DataSet_5.xlsx-GO_ALS-Unnamed_273
Caption: top of the list by performing an incremental enrichment analysis (Methods, see Supplementary Data 4–**5**)  Supplementary Data 5 Gene ontologies of brain disorder risk genes based on cMAGMA
Genes (7): ARL6IP1, CENPS, CHMP4A, EPHB3, RBM4, SERBP1, TRAIP

Column: NIHMS1554664-supplement-Sup_DataSet_5.xlsx-GO_ALS-Unnamed_274
Caption: top of the list by performing an incremental enrichment analysis (Methods, see Supplementary Data 4–**5**)  Supplementary Data 5 Gene ontologies of brain disorder risk genes based on cMAGMA
Genes (6): ABRA, CCN1, ERCC4, MTSS1, PRKD1, TRAK1

Column: NIHMS1554664-supplement-Sup_DataSet_5.xlsx-GO_ALS-Unnamed_275
Caption: top of the list by performing an incremental enrichment analysis (Methods, see Supplementary Data 4–**5**)  Supplementary Data 5 Gene ontologies of brain disorder risk genes based on cMAGMA
Genes (6): CTC1, LEP, NDN, PTPRF, STING1, TMEM43

Column: NIHMS1554664-supplement-Sup_DataSet_5.xlsx-GO_ALS-Unnamed_276
Caption: top of the list by performing an incremental enrichment analysis (Methods, see Supplementary Data 4–**5**)  Supplementary Data 5 Gene ontologies of brain disorder risk genes based on cMAGMA
Genes (7): AURKB, CIB1, JAGN1, NECTIN4, NOG, RPL17, RSRC1
